Source: Rummagene, which extracts columns of genes from supplementary tables. Genes are given as human symbols even where the study used another organism, and not in the table's order.

Genes (6): CLEC3B, ALB, DCN, MYH14, TF, FMOD
Column: v1.xml-Table_2-RTC_1

Paper: PMC9271356
